Paper: PMC2613871
Gene lists read by software from the paper's tables and supplementary files (Rummagene). Names were converted to human gene symbols, whatever the organism studied; row order is not kept.

Column: 1479-5876-6-66.nxml--Symbol
Caption: study. The top 20 genes in terms of fold change are shown in Table **7**  Comparison of fold changes between Pegaysy and Peg-intron at day 3IFI27SIGLEC1CCL2RSAD2IFIT1HESX1IFI44LUSP18IFIT3IFI44ISG15LAMP3HERC6MX1SERPING1OASLHERC5OAS3
Genes (12): CA1 FKBP8 GYPA GYPB H3C10 HBD HBG2 LCN2 MYL4 SLC14A1 TAL1 TRIM58

Column: 1479-5876-6-66.nxml--Gene_Symbol
Genes (18): CCL2 HERC5 HERC6 HESX1 IFI27 IFI44 IFI44L IFIT1 IFIT3 ISG15 LAMP3 MX1 OAS3 OASL RSAD2 SERPING1 SIGLEC1 USP18
